Source: Rummagene, which extracts columns of genes from supplementary tables. Genes are given as human symbols even where the study used another organism, and not in the table's order.

Genes (19): PDIK1L, BCAR3, METAP1, H2AZ2, PLEKHB2, LZTFL1, TMBIM6, SALL1, TAF9B, PTMA, MBLAC2, DPY19L3, ZNF552, ITPRID2, TBC1D14, STARD7, ARSD, HMGCR, DCAF11
Column: or-42-05-1924.nxml--Gene
Caption: rate; the most significant 22 of the 31 lncRNAs and/or mRNAs are shown in **Table IV**  Long non-coding RNAs or protein-coding genes that significantly effect patient survivalSSFA2SALL1BCAR3TBC1D14METAP1MBLAC2DCAF11LINC00461H2AFVPDIK1LLZTFL1PTMAPLEKHB2HMGCRTAF9BARSDTMBIM6DPY19L3STARD7SEPT2DKFZP434I0714ZNF552

Paper: PMC6775798
